Paper: PMC7756031
Source: Rummagene, which extracts columns of genes from supplementary tables. Genes are given as human symbols even where the study used another organism, and not in the table's order.

Column: Table_4.XLSX-Table_S4-Unnamed_2
Caption: modules showed better prognostic performance with the whole module than any individual coding gene (**Supplementary Table 4**)  Survival analysis for modules and individual genes  Click here for additional data file
Genes (113): POLR2A, WNT1, PTEN, SLC8A2, WNT5A, AK4, VDAC1, PTTG1, PLCD3, ENTPD8, PLCE1, JAK1, NME6, CDK1, ORAI3, SAT2, TK1, TUBA1B, WNT5B, WNT11, PRKACA, CAMK2D, SRM, ATP2A3, PNPT1, RASD1, ITGB4, MAPK3, GNB1, GCAT, CALM3, RYR2, WNT8A, INPP5B, CAMK2B, ERBB2, GAPDH, SARDH, MAPK1, AGXT, FZR1, ITPA, PLCB1, CCNB2, CCNB3, PIP4K2B, PLCG1, FZD10, IFNGR2, SOCS4, RRM2, WNT4, P2RX1, WNT2, VCL, PPP3CA, ADCY1, OCRL, PDE8B, SFRP1, TYMS, PI4K2A, POLD1, TUBB, PFN1, AK2, DIAPH1, WNT7B, WNT16, PTTG2, STAT1, PDE4D, ITGA2, WNT3A, TPI1, BUB1B, WNT10B, WNT6, GNAS, CALML6, GATM, ARHGEF2, ACTB, WNT3, WNT2B, EGFR, GNG7, WNT9B, GNMT, PDGFD, NT5C, CCNB1, ACTN4, PRKCA, CALM2, AGMAT, IFNAR2, WNT8B, ANAPC10, POLR1D, ANAPC7, DGUOK, GUK1, ADSL, WNT10A, CDC20, SAT1, ALDOA, MAD2L1, IFNGR1, WNT9A, WNT7A, CREB3L4

Column: fgene-11-606940.nxml--Gene
Caption: ranked and the top 10 genes and miRNAs of each dimension are listed in **Table 2**  The top 10 genes/miRNAs with high degree and betweennessMAPK9MAPK3MYCACTBNRASRHOAEGFRIGF1RRXRBPKM
Genes (10): ACTB, MAPK3, EGFR, MYC, RHOA, GNG5, MAPK1, MAPK9, NRAS, GNB1

Column: fgene-11-606940.nxml--Gene_1
Caption: ranked and the top 10 genes and miRNAs of each dimension are listed in **Table 2**  The top 10 genes/miRNAs with high degree and betweennessMAPK9MAPK3MYCACTBNRASRHOAEGFRIGF1RRXRBPKM
Genes (10): ACTB, MYC, MAPK3, PKM, RXRB, IGF1R, NRAS, EGFR, MAPK9, RHOA
